Gene lists read by software from the paper's tables and supplementary files (Rummagene). Names were converted to human gene symbols, whatever the organism studied; row order is not kept.

Genes (6): BMP2, HOXA10, MMP2, MMP9, PTGS2, RBPJ
Column: 10565_2025_10016_MOESM9_ESM.docx-0-Antibody_Name

Genes (10): EXPH5, FUT8, GABRA5, KANK4, LGALS8, RBPJ, SLC27A3, SNUPN, TSPAN4, WDR37
Column: 10565_2025_10016_MOESM10_ESM.docx-0-Gene_name

Paper: PMC11985660
